Paper: PMC4456388
Source: Rummagene, which extracts columns of genes from supplementary tables. Genes are given as human symbols even where the study used another organism, and not in the table's order.

Column: pone.0126718.s005.xlsx-Myoblast-Gene; pone.0126718.s005.xlsx-HT22-Gene
Caption: CDKs such as CDK1, CDK2 and CDK5 ranked at the top (Table 2 and **S4 Table**)  The coefficients of the model indicate the optimal amount of inhibition of each target kinase responsible for the protective effect in myoblast.(XLSX)  Click here for additional data file
Genes (291): KDR, LYN, SRPK3, GSK3A, SGK1, MATK, PHKG1, PIM1, ZAP70, CHEK2, PIM2, HIPK3, CAMK1, MAP4K2, TEK, MET, STK26, NTRK1, CAMK2B, NEK4, ALK, STK17A, PRKCB, STK10, EPHB3, JAK3, MERTK, PLK1, HIPK2, RAF1, STK38, PRKCQ, NUAK2, CSNK1G1, MINK1, BRSK1, EPHA8, MKNK2, CDK6, PLK2, EPHA7, RIPK2, CSF1R, MAP3K14, CLK1, LIMK1, CDK2, TYRO3, PTK6, ROCK1, EPHB2, CAMK2G, STK24, EPHB4, DCLK2, JAK1, PRKCH, EPHA4, TYK2, CDK5, PRKG2, TBK1, FLT4, CHEK1, TAOK1, MAP2K2, MAP3K5, PLK3, FGFR4, BMX, CSNK1D, CSNK1G2, STK16, NEK11, NLK, CHUK, SRMS, SRPK1, PASK, MAP4K4, MAP3K11, IGF1R, PDPK1, MAP4K5, KIT, IRAK4, AXL, PRKCG, FRK, CDK7, MAPK13, GRK3, INSRR, MAPK9, PAK1, FAU, DYRK1B, PRKG1, MARK3, PAK2, AKT1, CAMK1G, PTK2B, MAP3K3, RPS6KB2, SRC, AKT3, GRK2, PRKCZ, TAOK2, VRK1, MYLK, MAP3K2, EPHA3, YES1, HASPIN, HIPK4, FES, CDK4, CSNK1E, CAMKK1, MAP3K10, ABL1, ARAF, OXSR1, RPS6KB1, GRK6, BRSK2, INSR, MAPK11, IRAK1, PDGFRA, SYK, NEK2, ACVRL1, LTK, TAOK3, CSK, DDR2, MAP3K20, MAPK8, WNK2, PAK4, PKN1, BRAF, STK33, PRKACA, MAP2K6, PTK2, TTK, TXK, IKBKB, PKN2, TNK2, RET, CAMKK2, CAMK4, ITK, MAP3K7, ULK3, PHKG2, SGK3, CSNK2A2, PAK3, TGFBR1, STK4, PRKCD, GRK4, CSNK2A1, MARK1, DAPK2, DYRK1A, MAPKAPK3, FLT1, PRKACG, MKNK1, BTK, CLK2, EGFR, MAP3K8, MARK2, DAPK3, FYN, STK39, HCK, PDGFRB, ACVR1, ULK1, FGFR1, DMPK, EPHA1, HIPK1, PRKCI, IKBKE, CLK3, GSK3B, PRKX, CDK3, CDC42BPB, ROS1, STK3, MAP3K9, MAPKAPK2, MARK4, FGFR2, STK11, NEK7, DYRK2, FGR, TGFBR2, LRRK2, MELK, DYRK4, MAPK1, FLT3, AURKC, RPS6KA5, STK25, ULK2, GRK5, EPHA6, PRKCE, TSSK1B, EPHA5, MAPKAPK5, PRKD3, NEK3, TLK2, EPHA2, TEC, ABL2, NTRK3, PBK, SLK, WNK3, DYRK3, MUSK, MAPK14, DSTYK, AURKB, MYO3B, NUAK1, ROCK2, NEK1, CSNK1A1, CAMK1D, ACVR1B, PNCK, TSSK2, PAK6, CDK9, WEE1, DAPK1, CDC42BPA, MAP2K1, BLK, GRK7, ERBB2, RPS6KA6, CDK1, SIK2, RPS6KA1, MST1R, FER, CLK4, MYLK2, SGK2, RPS6KA4, PRKD2, NTRK2, PAK5, MAPK10, JAK2, NEK6, FGFR3, NEK9, CSNK1G3, EPHB1, MAPK12, ERBB4, MAPK3, PRKD1, AURKA, AKT2, CAMK2A, RPS6KA2, PRKCA, PIM3, SRPK2, LCK, CAMK2D
